Paper: PMC6757280
Gene lists read by software from the paper's tables and supplementary files (Rummagene). Names were converted to human gene symbols, whatever the organism studied; row order is not kept.

Column: JIR2019-7083491.nxml--Specificity
Genes (5): DEFB1 GAPDH IL10 IL1B IL6
